Paper: PMC7457014
Source: Rummagene, which extracts columns of genes from supplementary tables. Genes are given as human symbols even where the study used another organism, and not in the table's order.

Column: Table_3.XLSX-Sheet1-Unnamed_1
Caption: cells, more genes in the differentiating satellite cells were down-regulated (179) than up-regulated (91) (**Supplementary Table S3**)  Click here for additional data file
Genes (174): ACTA1, ACTC1, ACTN2, ACTR1A, ADAM17, AGRN, AKAP13, AKAP6, AKT1, ANKRA2, ANKRD1, ANTXRL, ANXA6, APOA1, ARIH1, ARPP19, ASIC4, ATP2A2, ATP2A3, BIN1, BIRC5, BMP7, CACNG1, CAMK2A, CAV3, CCN1, CCND1, CD81, CDC23, CDV3, CEBPD, CHRDL2, CHRNG, CKB, CKS2, CLDND1, COL1A2, COL3A1, CSNK2B, CSPG4, CSRP3, CTSL, DCTN6, EEF1A2, EEF1G, EIF3E, EIF5, ELOVL5, EMG1, ETFDH, FGF4, FLNC, FN1, FTH1, GLRX5, GNMT, GOLGA3, GPC1, GPX3, GSTA4, HACD1, HAGH, HDLBP, HEYL, HIBCH, HJV, HSF2, HSP90AA1, HSP90B1, HSPB2, INSIG1, IP6K2, ITGB1, ITPK1, IWS1, KIF1B, KLC4, KPNA4, LARP4B, LDB3, LRRC59, LSM4, LSP1, MAP2K3, MEF2A, MITF, MYF6, MYL1, MYL11, MYL12A, MYL3, MYOZ1, NCAM1, NDUFA9, NDUFS7, NFATC2, NME2, NUP107, NVL, OBSCN, OLFML2A, PCOLCE2, PDLIM3, PFKM, PKM, POLDIP2, PPP1R2, PRKAA1, PSMA7, PSMF1, PXMP4, QKI, RAB18, RAB1A, RAB24, RAB7A, RAC1, RAD51, RAPSN, RCN1, RGCC, RNF128, RPL19, RPL23A, RPL38, RPS15, RPS3A, RTKN, RYR1, RYR3, S100A11, SAR1A, SARDH, SART3, SDC2, SDE2, SDK2, SELENOS, SERP1, SFRP2, SHISA2, SLC25A15, SLC25A3, SLC25A4, SLC39A13, SLN, SPRY3, SPTBN1, SRL, SRRM4, SSR3, SUCO, SYNPO2L, TAX1BP1, TGFB3, TMBIM6, TMEM182, TNNC2, TNNI1, TNNT2, TNNT3, TPM4, TPST1, TRIM55, TSLIG1, TTN, VASH2, VASN, VAV2, VCAN, ZC3H15, ZFAND1, ZNF207, ZNF706

Column: Table_1.DOCX-0-Gene_Symbol
Caption: and comparably high levels of differential expression as seen in the microarray analysis. Primers (**Supplementary Table S1**)  Click here for additional data file
Genes (14): ACTA1, AKT1, ANXA6, ATP2A2, BHMT, CACNG1, DAP, ENO1, FTH1, PCOLCE2, TNNC2, TNNT2, TPM1, UNC5B

Column: Table_2.XLSX-Sheet1-Table_S2_Differentially_Expressed_Genes_in_Proliferating_Satellite_Cells_Following_DAP_Knockdown
Caption: (FDR < 0.05). In the proliferating cells, 458 loci (378 unique genes) were DE (**Supplementary Table S2**)  Click here for additional data file
Genes (345): ACADSB, ACAT1, ACBD3, ACO2, ACTB, ACTN2, ADAM12, ADAM17, AGRN, AKAP13, AKT1, ALDOC, ANKRA2, ANTXRL, ANXA5, ANXA6, ANXA7, AP1B1, APOO, ARHGAP19, ARHGDIA, ARPP19, ATIC, ATP1A1, ATP2A3, ATP5F1C, ATP6V1B2, BASP1, BET1, BIN1, BRD8, BSDC1, BTF3L4, BTG2, BZW2, CALM2, CCDC50, CCDC80, CCNA2, CCNDBP1, CCNI, CCT2, CCT3, CCT4, CDCP1, CDK1, CDKN2AIP, CDV3, CEBPD, CEBPG, CENPL, CHRDL2, CIB1, CIRBP, CNBP, COL1A2, COL5A1, COL6A1, COPA, COPE, COPS7A, CORO1C, CPSF6, CSDE1, CSNK2B, CTBP2, CTSB, DAB2, DAP, DARS1, DAZAP1, DCTN5, DDX5, DDX52, DFFA, DIAPH2, DLD, DLST, DNAJA1, DNAJB14, DNAJB6, DRG1, EAPP, EEF1A1, EEF1G, EEF2, EIF2S1, EIF3A, EIF3D, EIF3E, EIF3J, EIF3L, EIF4E, EIF4G2, EIF5, ELOVL5, ENO1, EPRS1, ETFDH, EVA1B, FARSA, FARSB, FBXO9, FERMT2, FN1, FTH1, FUCA1, FZD4, GOLGA3, GOLIM4, GOT2, GPR137B, GPSM1, GSN, GSPT1, GSTA2, GTF2E2, HACD1, HADHB, HAGH, HAT1, HDLBP, HELLS, HIBCH, HIF1A, HNRNPA0, HNRNPU, HSP90AA1, HSP90AB1, HSP90B1, HSPA8, HSPB9, HSPBP1, IARS1, IFNGR2, IGSF9, IL17RC, INSIG1, IP6K2, IST1, ITGA6, ITM2B, IWS1, KARS1, KDELR3, KDM2B, KLC4, KPNA4, LARP4B, LBR, LDB3, LMNB2, LRPPRC, LSP1, MACO1, MAML3, MARCKS, MAT1A, MBNL1, MCAM, MCRIP2, MED27, MED30, MELK, MESD, METTL6, MGRN1, MITF, MMADHC, MRPL36, MRPL38, MSL3, MYLK2, MYO18A, NAA10, NAA15, NAP1L4, NAV2, NAXD, NCAPH2, NDFIP2, NDUFA9, NDUFS3, NDUFV1, NES, NFATC2, NOP2, NOP53, NOP58, NPTN, NRAP, NSUN5, NUDT13, NUP85, OLFML2A, OLFML3, P3H4, P4HB, PAN2, PARVG, PBK, PCMT1, PCNX1, PCOLCE2, PDCD7, PDLIM5, PGAM1, PHB1, PHF12, PI4KA, PKIG, PLEKHB2, PLS1, POLDIP2, POLR2C, PPAT, PPFIBP1, PPIB, PPIG, PPP1CA, PPP1R2, PPP1R3B, PPP2CA, PPP2R2A, PRCP, PRKAA1, PRMT5, PSMB7, PSMC3, PSMC5, PSMD11, PSMD3, PSMD6, PTGES2, PTP4A2, PTPN21, PYCR1, QRICH1, RAB24, RAB30, RAB8B, RAC1, RACGAP1, RAN, RAP2C, RAPGEF1, RBBP6, RBMX2, RCL1, RCN1, RCOR1, RDX, RFC5, RNF150, RNH1, RPL22L1, RPL26L1, RPL4, RPL6, RPL7L1, RPL9, RPLP1, RPP40, RPS15, RPS2, RSRC1, RSRC2, RSRP1, RTKN, RTN4, S100A11, SAP30BP, SAR1A, SART3, SAV1, SCARF1, SCP2, SDE2, SDHA, SEC31B, SELENOT, SERINC3, SERP1, SETD6, SFSWAP, SIL1, SIX4, SKIC8, SLC25A4, SLC25A6, SMAP2, SMARCD1, SNRPB, SOD2, SPARC, SPTBN1, STMN1, SUCLA2, SUMO3, SYNCRIP, TAX1BP1, TBC1D9B, TBL1X, TBL2, TCF12, THOC5, TMBIM6, TMED10, TMEM38A, TMEM70, TMX2, TNNT3, TOP2A, TPI1, TPM4, TPP2, TPR, TRMT1L, TTL, TUBB4B, TWNK, TXNRD3, UBA3, UBE2D2, UBE2D3, UFSP2, USP14, USP9X, UXS1, VCAN, VDAC3, VLDLR, VPS35, WDR25, WDR45B, WTAP, XBP1, YAE1, YTHDC1, YWHAQ, ZC3H15, ZCCHC9, ZDHHC9, ZFAND1, ZNF207
